Source: Rummagene, which extracts columns of genes from supplementary tables. Genes are given as human symbols even where the study used another organism, and not in the table's order.

Genes (34): DNAJC12, STAT3, HIGD1B, GLUL, AGPAT1, GALNT18, PMEPA1, DGCR2, FKBP5, VWF, PAOX, PCGF1, HSPD1, SAT1, SLC38A7, SCP2, MAX, ABCG2, RHOF, LCN2, SLC60A1, BTG1, FEZ1, TMEM164, LRRN3, CD74, INO80E, SENP2, IDH1, YBX3, NIPAL2, PHB1, IGFBP5, FAM234B
Column: 1471-2164-12-225.nxml--Gene
Caption: terms of their activation in response to the two different pathogens. Of the retained **3**  Dissimilar genes between E. coli and S. aureus infections in cattleABCG2IDH1AGPAT1PCGF1GALNTL4CD74TMEM164RHOFMFSD4DGCR2FEZ1PAOXPMEPA1HIGD1BDNAJC12VWFKIAA1467SENP2IGFBP5SCP2NPAL2LRRN3FKBP5SLC38A7HSPD1GLULCSDAINO80ESAT1PHBSTAT3MAXBTG1LCN2

Genes (288): NUCB1, CMTM5, FAM174B, ERLIN1, IDH3B, TUBA1C, HS2ST1, NDUFAB1, SDF2L1, GALM, MPHOSPH10, BCL2A1, PKIA, NOP14, MAX, BAG3, PPIB, RSL1D1, SH3BGRL2, DIPK1C, CYB561, PSMA5, YKT6, TPM3, TUBA1A, TTLL1, CD68, SDHAF2, SLC6A7, LBP, ST6GAL1, HIGD1B, COTL1, ADAMTSL4, PLP1, TPMT, TTPAL, HP, PAOX, RASSF4, CD44, TAP1, CLIC4, ELL3, SDCBP, PC, APCDD1, DKC1, BIRC3, RAD51D, RNASE1, PTAFR, NIPAL2, NDE1, CRLF3, FZD10, ALDH3A2, RNF181, COG2, PDIA3, GBP1, SLC27A5, SH3BP4, GTF2H2, CLMN, PSMD7, SAMHD1, MID1, ATP1B3, LEPROT, SAT1, PGK1, ATP5PO, TSPO, CD93, MAPRE3, HNRNPF, LAMA1, TOM1L1, CLCN4, CEBPZ, ELOC, CALR, HSPA8, TEK, PDIA4, CNN1, FBLN1, ANKRD52, WDR12, ZBTB7B, NR4A2, PNPT1, XRCC2, PRDX1, ROGDI, CFB, OSBPL7, SSR1, TAGLN3, NT5E, STAU2, CACYBP, DISP3, ARID5A, ATP1B4, SLAMF7, C1S, VAMP8, MT-ND2, SSB, S100A12, CD3E, S100A11, LTBP4, CP, PSMB9, PSMA6, SELENBP1, FBXL3, RHOF, ESF1, ANKMY2, MCAM, STAT6, STAT3, CHI3L1, USP25, RASGEF1B, KIAA0408, PMP22, FAM234B, FKBP5, TNFRSF1B, ARAP1, CXCL16, FAM53C, ACSL6, OSMR, RNF19B, PCDH19, CD244, STEAP2, LRP5, LRRK2, MOCOS, TNFAIP2, SPARC, TUBB4B, MECOM, SH3GL2, POLR1F, NFKBIA, NXPH1, MTHFS, CTSG, FEZ1, IMPDH2, NEIL1, IFI6, POLR3B, RARRES2, MINDY2, CBX1, ALB, SRGN, PSMG2, SERPING1, ARC, CD74, IAH1, TGM2, AGPAT1, RMND5A, TMEM51, CCT3, NEFM, SLC27A2, CASP4, LYPLAL1, GMDS, TXN, GLUL, LRRN3, CD36, IL10RB, KCNK17, EXOSC5, MED20, EIF4A1, SPG11, DDX41, PCGF1, KDM5C, TRIM38, ZC4H2, MRPS27, S100A9, RPS6KB1, GNAL, UCP2, SDC4, CNIH3, SLC31A2, EPAS1, SH3YL1, PCNX2, LTF, PHB1, INO80E, S100A8, FBL, MAP6, EGR1, PTCH2, IER3, USP1, PVALB, NDUFB8, MT-ND3, EIF1, SGK1, FZD5, GIMAP5, ADI1, SPTAN1, STK17A, COX7A1, NRXN2, CD37, STRAP, SOD2, PPP1R10, APEX1, IFIH1, DNAJC12, CLCC1, CAV1, ERCC5, TMEM209, TXNDC17, TTC9C, GALNT11, TBC1D14, CMTM6, ACKR1, GPBP1, SIGLEC1, HMGN4, FDX2, COP1, HSP90AB1, TRIB1, TUBA1B, LCN2, SLC38A7, MKLN1, MRPL18, MMP2, SLC29A1, NT5C3B, CNPY3, ISG15, SHOC2, MAPRE1, CD163, ITGB2, SYNE1, CSRP3, CCL16, SCD, LYRM4, TPI1, PSMD12, NUFIP1, SYT1, ZFP36, GABARAP, SENP2, FCER1G, ENC1, DXO, FTH1, CCT8, ICAM1, OGA, ABCG2, CHORDC1
Column: 1471-2164-12-225-S1.XLS-Gene_lists-Additional_file_1_Lists_of_affected_genes_during_different_responses_to_mastitis_infection
Caption: Because we pooled microarrays of different designs, only **1**  Additional file 1Lists of affected genes during different responses to mastitis infection. Complete lists of affected genes and corresponding "Combined Effective Significances (CES)" identified with pointillist for the 4 main responses to mastitis (I) overall response, (II) early stage response, (III) late stage response, (IV) cattle-specific response, as well as the two additional time dependent responses (V) early specific and (VI) late specific  Click here for file

Genes (608): DNAJC3, CNP, DRG1, EEF1A2, ACOT13, STARD7, AACS, NOP14, TMEM209, SLC39A2, PLVAP, ATPAF1, XBP1, PER1, BAIAP2, GPX3, HSPE1, BASP1, PHB1, CBX1, CXCL16, KCNC4, TRAF3IP3, ANXA5, ALDH2, LAMB2, SNRPA1, PIP4P2, ABCG2, UBE2M, AP1S1, RASSF4, KDM5C, CALML4, SLC12A2, RAD51, VTA1, EGLN1, CAPRIN1, B4GALT1, PDE1A, HMGN4, PCGF1, IMPDH2, PMP22, STAT2, PLIN2, RNF19B, FZD10, PNP, CMBL, CX3CR1, THBS1, TAGLN, AP3D1, VWF, AGT, ZNF414, CD74, SAMHD1, TAGLN2, KRCC1, TMEM216, TALDO1, HIF1A, POLR3B, TRIM47, BAG1, ZNF598, CCT3, SLC16A1, ZBTB22, PDE8A, RNPS1, SDCBP, PVALB, PTX3, HSP90AB1, SLC60A1, GALM, ERCC5, EPS15L1, RTCA, PHGDH, BTG2, PDZD8, CALR, TOLLIP, ZCCHC9, GNAL, GRIA1, PSMD12, RNF157, CALD1, CCDC152, SLC31A2, LAMA1, AK2, ADAMTSL4, SPARC, GPRC5B, WIPI1, MECOM, COL6A2, LOXL1, LCN2, ERLEC1, CCDC59, AHCYL2, PLPP3, PECAM1, C1QTNF5, GM2A, SLC38A7, RSL1D1, TTPAL, PPP1R10, GADD45G, CFHR2, CLTC, ACOX2, PDZK1, UBE2K, PSMA6, FBXL16, MMAB, GTF2I, SHOC2, CYB5R4, MT-ND3, ARPC3, MT-ND1, ARHGAP9, SULF2, SDS, HMGCL, CDK18, NIPSNAP1, BCAM, IER3IP1, EBAG9, SRD5A1, LAMTOR2, KIAA0586, CLMN, NDE1, CNOT1, KDELR3, DRAP1, GLRX3, SIGLEC1, PSMG1, STC1, TBC1D14, ZNF592, POR, PKM, CMTM5, CLEC10A, SLC25A16, IFRD2, PMEPA1, ANKRD52, NIFK, METTL6, QSOX1, TPMT, KDELR2, FAM184B, LTBP4, ABR, FLNC, ACAA1, SELENOP, TNK2, RAB1A, MRPS5, THY1, SRPRA, TOP1, TMCC3, SH3BP4, EIF1B, FBLN1, SH3BGRL3, PFDN1, RPL10A, DCAF4, KCNK1, PLD1, TPI1, MCL1, COPZ1, CYB561, YME1L1, SDC2, CCT4, XDH, GLUL, GPBP1, RGS2, MOCOS, HSPA5, ETNK2, ARMC1, FKBP5, HSPA9, GNL2, HERC6, MATR3, UBE2D2, JUN, SNTB2, REXO2, UIMC1, TP53BP2, ARAF, GMPPB, TRIB3, ARMC9, TOM1L1, BTG1, HSD17B4, TCEA2, CDK9, AQP3, ZNF566, CDH23, CGRRF1, RNASE1, GHITM, SLC41A3, ELOC, TMEM164, NDP, FAM234B, ADI1, ACOT9, DHRS1, CITED2, LEPROT, PIR, CNN1, PLEKHA5, SEC61A1, PAH, TMEM25, RAB7A, EFHD2, NT5E, ALAD, BSG, TRAPPC8, PTCH2, GALNT11, MCTP2, DNAJA3, NUB1, LRRC8A, CSNK2A2, SHC1, USP25, SUN2, UBE2R2, TOMM6, ESF1, MAPRE1, EME1, ARID5A, GPR68, AHSA1, TUBB, ANKMY2, MAX, TUBB4B, SLC3A2, LBP, CMTM6, STOM, CHCHD6, KLHDC8B, CD93, EIF1, RALY, GNPTAB, MT-CO2, CTSC, BZW2, TAF1D, MMRN1, AGPAT1, ZC4H2, SSB, VAPA, FAM53C, APOH, XRCC2, PRNP, SLAMF7, TTC9C, TMEM87A, FZD5, OGA, COMMD7, JAK1, NDUFB8, SOD2, MYL9, IGFBP6, SLC49A4, PTPN9, RBM24, EIF4A1, SEZ6, NEBL, ARVCF, WRNIP1, TPM2, PAK4, SLC25A4, DYNLT1, MMP2, NIPAL2, RHOV, USP11, PC, SLC27A5, ST6GAL1, RNF145, STX4, HNRNPDL, CYP1B1, MYSM1, GSTM4, TRIM38, KDELR1, ZFP36, LYRM4, MID1, PIP4P1, APOE, UBXN4, ITGA3, NDUFAB1, RHOF, FEZ1, CD36, PCDH19, LPIN1, STRAP, MPP1, KLHDC2, WDR75, HNRNPD, KLF9, GLRX2, NOP56, RBM4, UTP14A, TGM2, COL15A1, MSI2, TMED10, WDR54, ACTL6B, KIAA0753, FDX2, MRPL1, LIG3, NASP, CD244, ALDH3A2, LFNG, TMEM63B, SESN1, RIOK3, RPS24, TGFBR3, RMND5A, BCL2L13, DKC1, ETFDH, PFDN5, YWHAG, PLEC, WAPL, ARPC5L, HERC4, POLL, PSMD6, SCP2, IGFBP5, RAB5C, SLC22A1, NRXN2, CDKN1B, NXPE3, TOR1A, ENC1, LDHB, YBX3, PRDX1, INO80E, PTPRF, EMC6, TAGLN3, SNW1, PMVK, PSMA7, TTC27, MRPS2, CDK8, NUP205, VIM, GNAS, PPM1A, RECQL5, ZCCHC17, PCGF2, RBMS1, NUCKS1, RARRES2, EIF6, WASHC3, ABCC4, PDK4, ASXL2, CEP295, FBL, TAP2, RASSF1, DDX24, SLC7A8, ARAP1, RPL7L1, TNS2, COX11, ARG2, TLE5, SND1, EMCN, USP1, ATF4, TSC22D3, SLC44A1, PPP3CC, CAMP, DXO, FLNA, SLC29A1, COPA, MYC, PAOX, RAD51D, CFB, DNAJA2, GLO1, TFAM, USP53, LRATD1, SMAD1, LRRC8D, DNAJB4, IDH1, DDX27, ZC3H14, THYN1, MANSC1, PSMD7, TYMS, ATP1B3, EIF3K, CNIH3, PDK2, YBX1, PAIP1, HLF, PYGB, HLA-DRA, SLC61A1, METTL9, GDI1, CD14, EIF4A2, EIF3D, CCDC40, GIMAP5, EXOSC5, SLC25A11, HDLBP, EXOSC3, PLIN3, RPN1, HNRNPF, RPS8, RPL10L, RSU1, ASNS, CBS, INPP5K, ENG, STAT3, HSPA8, STUB1, TTYH3, UBE2W, NOB1, RBMX, MSN, MCM3, ZSCAN20, SHISA5, JCHAIN, ILKAP, UAP1, ARHGDIB, APEX1, ATP5PB, COG2, ACO1, ARC, HIRA, NOAZFP, TOMM70, SOD1, STK17A, PLAGL1, ATP5PO, UBE2G2, DAPK3, ACOT8, SNTA1, TIAL1, CRYAB, CYRIA, COA3, NIBAN1, RWDD1, CTSH, DOCK10, CNOT7, LRP8, ALDH1A1, SEC23B, CEBPZ, STK24, GTF2IRD1, ZXDC, GATD1, CYTIP, MRPS18C, IGF2, HSPD1, PCK2, RNF146, GALNT18, SUMF2, SEC24D, PABPC4, SDHAF2, TUBB2B, SDR39U1, TFIP11, CACYBP, SH3YL1, NBN, TTC23, RPL26L1, ROGDI, SNX5, ACOT7, UCHL3, GOT2, PLCG2, FAAH, FAM13B, MCAM, GABARAP, SAT1, TOX4, PDLIM1, SERBP1, BAG3, MAGED2, DNAJC12, NKIRAS2, LRPPRC, SLC38A3, LTF, LRP5, FLVCR1, CD163, CD63, CHPT1, ACSL6, NUCB1, SEC11C, PRPH, LRRN3, AASS, TAPBP, ATP6V1E1, ADGRL3, PKIG, RNASE4, HS2ST1, KCMF1, DDOST
Column: 1471-2164-12-225-S1.XLS-Gene_lists-Unnamed_2

Genes (606): BRD7, CNIH3, SREBF1, ATP6V1B2, PLCL2, MAX, ASIC4, GAMT, TUBA1B, TPRG1L, SLC49A4, ENY2, HSP90AB1, NOB1, CGRRF1, GHITM, RETREG1, SPTBN2, PCBD1, CKAP4, ZC3H18, EDEM1, IMPDH2, ABLIM2, UCP2, SOD2, TMEM25, SLC38A3, PHB1, ATP6V0D1, FBRS, LLPH, CSF3, COL15A1, FLVCR1, FNBP1L, RPL27A, CORO1A, EEF1A2, GOLGB1, PFN1, NUDT18, ZNF414, AHSA1, NXN, SND1, EFHD1, CXCL14, MVK, MYL9, PTX3, SNRPA1, COX11, ARAP1, DBI, FCER1G, IDH3B, CNOT7, DPH1, FTH1, SELENBP1, BTG2, NDUFB8, TGFBRAP1, GPX1, CSF2RB, P3H3, C5AR2, PKM, RPS6KB1, NRXN2, KDM5C, CD163, CSRP1, S100A9, TMED6, DCAF11, PFKL, DNAJC3, KCNK1, PMVK, PSMD11, LTF, CCNL1, LRRC24, SMAP2, MID1, TNIP1, WDR1, EPB42, IER3, RAB1A, UBE2K, CCL2, SAMD1, PDIA3, CCT2, ALAD, FXYD6, TGIF1, WDR12, CCL25, CCT6A, UBR7, SLC39A10, TMEM164, SAT1, SDCBP, IL10RB, AP1S1, UCHL3, TKT, SH3BGRL2, LRRN3, CNTN1, THRB, PKIG, B4GALT1, PRKCSH, ECSIT, SOCS3, BIRC3, IDH3G, ATP6V1E1, PARP9, RAB18, VARS1, GNG5, PLAUR, CNP, H1-10, SOD1, CHD4, NOAZFP, SLC44A1, COX8A, FHL1, SIL1, TECR, TAGLN3, MYC, ANKRD52, DUSP16, POLR3B, TUBB, GNAS, PSMC5, STK17A, MOCOS, PEX19, CFL1, CHKB, YBX3, GPC4, AP3D1, RETN, IFNAR1, CTSC, NOD2, ADI1, FLNA, CYRIB, PSMD6, LGALS3BP, CCT3, LAMP3, CDC16, CYP27A1, TAP1, ELOC, FAM13B, MBNL2, OAT, BRWD3, SLC25A16, SHOC2, KDM5B, FZD10, NME4, MAN2A2, MTRF1L, SFRP2, PPWD1, RASGEF1B, GPAA1, CD74, ENG, CCL18, TMEM158, SDC2, EIF6, TOP1, CERS2, IL1RAP, PFKFB3, ACTG1, MPZL1, UAP1, DNAJC12, DSN1, SPIRE1, S100A8, CEP41, ATP6V1A, ALKBH3, IL27RA, TRAF3IP3, ERCC5, SERBP1, KLHDC8B, LRP5, C1QTNF5, DHRS3, MPHOSPH10, SESN1, DDX49, PC, NCDN, ENO3, SCP2, ESF1, APEX1, CD93, USP1, TSPO, UGDH, IGFBP6, OAZ1, OLFM4, SLC38A7, SCD, COX4I1, PTGES3, HNRNPR, GNAI2, HIF1A, FBLN1, SPARC, SUMF2, UPP1, PSMA6, HSPD1, MOV10, ZCCHC9, UIMC1, PAG1, CD59, RNF26, CD36, TMEM209, S100A11, ANKMY2, AMOTL1, PGK1, CLASP2, UBE2N, COL1A2, FEZ1, POLR1B, IER3IP1, TTC9C, RANBP1, NOP14, GIMAP5, CRLF3, SLC39A9, RCHY1, COG2, NIPSNAP1, RNASE4, APOE, ADSS1, MT-ND2, TUBB4B, PLD3, SLC25A26, PFDN5, STUB1, HLF, RECQL5, BCAM, PDIA4, GPR137B, THBS1, CAPZA1, NIPAL2, NDE1, DDX18, MPHOSPH9, IRF2BP1, SKIL, ARG2, TUBB2B, RAPGEF3, TENT5A, DAPK3, RHOA, SLC27A5, SH3BP4, A2M, PSMA1, NASP, CXCL5, SLC6A8, OTUB1, ACSL6, SGK1, COL14A1, TIMP3, PMEPA1, IGFBP5, EEF2K, PECAM1, WDR44, USP25, CEMIP2, PLXNB2, UBA1, CBX1, BNIP3, CXCL16, TPM3, CLMN, ADGRE1, AMPD2, NADK, IDH1, WDR48, CCL16, RNF19B, GALNT18, BHLHE40, PSMA5, TSPYL4, SAMHD1, ST6GAL1, ARPC2, ATOSA, LCN2, MSMO1, ARVCF, MAPRE1, CHPT1, TCN1, ERO1A, SUN2, PSMD2, SYNE1, IFRD2, PSMD12, COLEC12, WTAP, CMTM5, THY1, NUCB1, TLE5, ILF2, AGR2, ATP6AP2, PDE2A, SRGN, PLAU, EZR, C1S, QSOX1, PDZK1, CITED2, CAV1, RIF1, TUBB3, IL1RN, HEXB, MPRIP, RPL10A, FAM174B, ARL8B, ADAMTSL4, SEC11C, LRPPRC, TGFBR3, TARS2, RAP1GAP, ABCA3, FABP3, ARMCX3, TPM2, RPL29, GLUL, POLR3A, ATP1B3, RIOK3, RNF181, MT-ND3, CD44, PRDX1, TNRC6C, PMP22, CD14, TYMS, TOX4, TCP1, SLC25A4, MAPKAPK2, IVD, STAT3, COTL1, RAB26, PDCL3, SERPINH1, TRIM38, GM2A, MAFG, SLC29A1, IPO5, FAM20A, PHF23, SPCS3, XDH, FKBP5, TUBA8, TMBIM4, IGFBP4, TLR2, POLL, SLC25A34, NXPH1, CNN1, PLD1, ITGB6, LAMA1, ENHO, GOT2, CFB, MTUS1, FOS, GSPT1, PTAFR, CCT8, DHCR24, SDR39U1, GAS6, RASSF4, HNRNPDL, SULT1B1, COG6, STRAP, PLA2G15, ORMDL3, CD63, AKAP8L, GABARAP, TTC23, CD3E, CEBPZ, CLINT1, GNA12, BCKDHA, RGMB, SDC4, HNRNPF, LTBP4, SLCO4A1, NMRAL1, TUBA1C, RNF220, MT3, MBD4, FAT1, CFLAR, HNRNPD, SIGLEC1, ACO1, DPP9, DHRS7, GPD1, FAM234B, COP1, RPL26L1, CDK18, STOM, PRNP, MT-CO2, ARHGDIA, TGM2, CREBL2, CD99L2, COL6A2, NT5E, SLC60A1, EMCN, RGS2, PSMD7, ATP1A1, HMGCS2, CASP4, TNFAIP6, FZD5, CX3CR1, SLC22A5, ACKR1, EFHD2, ABCG2, ZFP36, SEC14L1, PLPP3, IL13RA1, CLIC1, ROGDI, HECTD2, TAGLN, CNNM3, TMEM181, CAMKK2, IL6R, AGPAT1, NUFIP1, ASPHD1, PCGF1, ARL1, S100A12, ZNF207, YBX1, TNS2, INO80C, LBP, TXN, REXO2, BCL2A1, TNFRSF1B, IGF2, RNF121, BTG1, EIF1, GTF2H5, PAOX, VCP, CUL7, MRPL18, ALPL, PSMD14, CAPZB, PVR, GALM, GPBP1, PCMT1, VAMP3, BTBD3, DNAJC16, UBXN4, GSN, MRPL42, VWF, NDUFV2, VSNL1, HP, ISG15, IDE, H3-3A, SORBS1, TIMP2, PVALB, CD244, MANF, CD9, MATR3, PPP1R10, ATP6V1C1, RNASE1, CD53, SLC16A1, G3BP1, ACTR3, NFKBIA, TCEA2, TMBIM6, CDC123, ICAM1, HMGN4, GPR68, TBC1D14, TRIB1, UBE2B, GNAL, PAK4, SQLE, EIF4A1, SDS, LYN, LECT2, CMTM6, TAGLN2, UQCRH, WSB2, HLA-DRA, RNF6, ENC1, CHUK, HAUS1, KDSR, WASHC3, HSPA5, RNFT1, SSB, MSI2, RHOF, SLC11A2
Column: 1471-2164-12-225-S1.XLS-Gene_lists-Unnamed_4

Genes (403): SNAP25, KPNA3, SLC29A1, EXOSC5, PMM2, HP, ELL3, CLMN, STAU2, NRXN2, POLR3B, GALM, PKIA, GTF2H5, RGS2, CLCN4, LBP, SLC38A7, SCD, MCAM, CCL16, S100A12, CTSC, CTSG, ESF1, LCN2, PMEPA1, YKT6, ICAM1, ASAH1, ERLIN1, TMEM181, PDIA4, SPARC, NOD2, COP1, CAPZA1, SSR1, YBX3, TOX4, BCL2A1, TPI1, DGCR2, ZNF598, SUN2, ZFP36, CD68, HCFC2, LRRK2, PMP22, TMEM209, GTF2H2, NDUFB8, MRPS27, CFB, SDR39U1, TAP1, TTC9C, LYPLAL1, HSPD1, CNIH3, SDC4, PSMB1, ABCB7, FAM53C, RASGEF1B, LRRN3, ARF5, SERPING1, NXPH1, RAB18, CBX1, SDHAF2, PSMB7, TSPO, FDX2, LEPROT, GIMAP5, TMEM164, PNPLA7, RSU1, UCHL3, EBAG9, ILF3, ST6GAL1, SPTAN1, TUBB4B, SAT1, ACTR10, HMGN4, KLHDC8B, TRIB1, ZNF207, TRIM38, FCER1G, THAP2, MARCHF6, FZD5, DNAJC12, CD37, FTH1, ACSL6, TUBA1B, MKLN1, PSMA5, TUBB2B, GNAL, PRP4K, COTL1, CEBPZ, PVALB, C1S, REPS1, ABCG2, S100A11, PTAFR, SYNE1, EGR1, CD44, SIGLEC1, MPHOSPH10, FAM234B, ADI1, WDR12, SDF2L1, MRPL18, FKBP5, SH3GL2, BTG1, BRCA2, DISP3, BMP2K, PSTPIP1, HIGD1B, SOD2, COG2, UIMC1, POLR1F, ARAP1, CD74, MCTP2, TAGLN3, LRP5, NIPAL2, TTLL1, PRDX1, TGM2, IDH1, MSI2, NUFIP1, AASS, ARID5A, CMTM6, IGFBP6, MTHFS, SH3BP4, TFAM, STRAP, CASP4, TUBA1C, KIAA0408, PC, RSL1D1, PCDH19, MT-ND2, IGFBP5, IAH1, RASSF4, ISG15, ADAMTSL4, SLC27A5, PGK1, ZBTB7B, CCT8, PSMD12, MAPRE1, TMEM51, CRLF3, PTX3, CYP1B1, ITGB2, RDH13, LYRM4, SLAMF7, ENC1, USP1, ANKMY2, CHI3L1, NR4A2, TXNDC17, SDCBP, CSRP3, HERC6, ALDH3A2, GPBP1, FAM174B, ARMC9, IFIH1, SPG11, CYB561, BAG3, VAMP8, SHOC2, NOB1, SLC38A3, RHOF, SH3BGRL2, EIF4A1, AGPAT1, S100A8, PGM2, TPM3, HNRNPF, IFI6, BET1, TNFRSF1B, ATP5PO, SND1, ERCC5, GOT2, SDS, HSF1, MOCOS, LTF, SRGN, PAOX, TEK, DTX4, SLC16A1, RARRES2, PEX19, PHYKPL, CNPY3, PCGF1, SREK1, MAPRE3, SUMF2, GLUL, SENP2, MID1, ANKRD52, CD36, PSMD14, RPL10A, SLC27A2, CHORDC1, NUP205, ATP1B3, COL15A1, STEAP2, CD244, CD14, MT-ND3, PKM, COG5, EEF2K, MAP6, PHB1, KDM5C, RPS6KB1, ROGDI, ATP1B4, LTBP4, SLC31A2, MYC, CCT3, NPC2, OGA, ACSM1, PPIB, IDH3B, TUBA1A, SLC11A2, TTPAL, HSP90AB1, TRIM47, TXN, KCNK17, FBLN1, INO80E, AFF4, PSMB9, IKZF1, SMC4, SLC25A15, PLPP3, TNFAIP2, RNF19B, CP, SCARB1, SSB, CSRP2, FEZ1, PSMG2, CXCL16, PNPT1, CLCC1, HSPA8, GATD1, HS2ST1, SH3YL1, SGK1, SRCAP, PITPNM2, OSBPL7, TPMT, ELOC, LAMA1, SELENBP1, RNASE1, FBXL3, NT5C3B, ARC, BIRC3, PLP1, HLF, CUL4B, CD163, BAIAP2, STK17A, VARS1, CRYZ, SNRPA1, TMED6, SOCS3, ASPHD2, CTSH, MYL6, NT5E, MAX, MMP2, PCNX2, PSMD7, NOP14, MED20, SDC2, CACYBP, NEFM, CDK3, RAD51D, PTCH2, SRD5A1, ALB, MINDY2, XRCC2, PDIA3, CAV1, RMND5A, APEX1, DKC1, SCP2, UCP2, KIAA0586, S100A9, SLC60A1, DXO, GALNT11, AKAP12, COX8A, CD3E, OSMR, GBP1, QSOX1, RALGAPA2, SAMHD1, ACKR1, APCDD1, ITGA3, RNF121, DEF6, GABARAP, SOD1, RCHY1, FILIP1, STAT6, CDK18, DHX40, NDUFAB1, SYT1, CLIC4, VWF, GALNT18, ABLIM2, CMTM5, TBC1D14, IMPDH2, GMDS, SULF2, SLC6A7, DIPK1C, LYN, ABCD4, WASL, CD93, CNN1, COX7A1, LRP8, FZD10, PSMC1, TRAF3IP3, PSMA6, NEIL1, STAT3
Column: 1471-2164-12-225-S1.XLS-Gene_lists-Unnamed_6

Genes (354): TMED10, RMND5A, ABR, CYB5R4, SLC31A2, SEC61A1, TTC27, PSMG1, BASP1, LAMTOR2, DXO, TP53BP2, PAH, ALDH3A2, RPN1, SRPRA, ALDH1A1, ARHGAP9, VAPA, CALD1, MMRN1, MCL1, SHC1, PLAGL1, SLAMF7, CDK9, TMCC3, RAB7A, PABPC4, VTA1, ARHGDIB, GTF2IRD1, CLTC, DKC1, CYB561, AGT, ATP5PB, KDELR3, EIF4A2, TOLLIP, DDX24, LDHB, GRIA1, STC1, GDI1, OGA, MAGED2, GPX3, CDH23, PLIN2, EIF1B, ITGA3, RSL1D1, RAD51D, STARD7, COA3, EXOSC5, DOCK10, GNL2, ABCC4, RBM24, HSPA9, TOMM6, NIFK, TSC22D3, ARMC1, METTL9, PDE1A, JCHAIN, UBE2M, ACOT13, PIP4P2, PDE8A, UBE2R2, CMBL, HSPA8, WRNIP1, MPP1, SLC22A1, AK2, USP11, TOM1L1, CTSH, SNW1, MRPS2, MRPS18C, HSPE1, ZNF592, MRPS5, FAAH, UBE2G2, RAB5C, NEBL, CDK8, SLC41A3, ACAA1, LRRC8A, KLF9, RPL7L1, CRYAB, COPZ1, CCDC59, LFNG, CFHR2, EGLN1, BSG, TAPBP, SLC61A1, PLEKHA5, HS2ST1, HIRA, LAMB2, PSMA7, HSD17B4, ZNF598, NBN, CHCHD6, PLEC, EXOSC3, MRPL1, RPS24, HDLBP, ACOT9, RTCA, TPI1, YME1L1, UBE2D2, KIAA0586, CYP1B1, ALDH2, FLNC, BCL2L13, AQP3, AACS, ARMC9, PHGDH, BAG3, ZC4H2, RWDD1, SEZ6, RHOV, HERC4, RPS8, PDK2, POR, FBL, NXPE3, SEC24D, TNK2, PTPN9, CYTIP, FBXL16, BAIAP2, HMGCL, TRIB3, GLRX3, ACOX2, ZXDC, CSNK2A2, SH3YL1, ILKAP, ACOT7, EMC6, COPA, ARPC5L, INPP5K, LYRM4, PIP4P1, LRRC8D, DHRS1, STK24, CCT4, TAP2, YWHAG, TIAL1, PDK4, PER1, SLC12A2, CAMP, BZW2, EBAG9, VIM, GPRC5B, DRAP1, ZSCAN20, RARRES2, GLRX2, TRAPPC8, NUCKS1, PPM1A, CCDC152, ARID5A, GATD1, THYN1, CAPRIN1, ADGRL3, CEP295, WAPL, MANSC1, NKIRAS2, TFIP11, ACOT8, DDOST, TMEM87A, SH3BGRL3, TMEM63B, XBP1, LEPROT, COMMD7, UTP14A, ETNK2, RPL10L, DCAF4, BAG1, PLCG2, TFAM, ERLEC1, PTPRF, RNF145, AASS, SEC23B, LRATD1, PFDN1, TAF1D, ZBTB22, DDX27, EIF3D, MMAB, GLO1, ATPAF1, FDX2, SLC39A2, ARAF, EME1, DYNLT1, TRIM47, SLC25A11, RSU1, NUP205, GALNT11, KDELR1, FAM184B, TTPAL, EIF3K, RNF157, DNAJA2, ATF4, CALML4, MCAM, ATP5PO, PPP3CC, ETFDH, MT-ND1, DNAJA3, UBE2W, PCDH19, SLC3A2, KCMF1, SNTB2, SRD5A1, PDLIM1, ASXL2, PLVAP, PLIN3, RNF146, STX4, NDP, WDR75, SNX5, KIAA0753, RNPS1, XRCC2, TTYH3, NIBAN1, SELENOP, KCNC4, SHISA5, ZCCHC17, METTL6, SLC7A8, CALR, MYSM1, RBMX, CLEC10A, ANXA5, HERC6, RBMS1, ZC3H14, ZNF566, TOR1A, PAIP1, PYGB, APOH, ARC, NUB1, ASNS, RALY, DNAJB4, PNP, SNTA1, GADD45G, TALDO1, CACYBP, CYRIA, KLHDC2, LRP8, MCM3, LIG3, NOP56, LPIN1, PIR, RAD51, WDR54, DRG1, MSN, USP53, KDELR2, SULF2, MCTP2, JAK1, NDUFAB1, CDKN1B, TOMM70, SMAD1, PTCH2, MECOM, SDHAF2, LOXL1, MMP2, ARPC3, FAM53C, AHCYL2, WIPI1, STAT2, PRPH, RASSF1, PCK2, TMEM216, CCDC40, INO80E, ACTL6B, PDZD8, RBM4, GNPTAB, EPS15L1, CNOT1, GTF2I, KRCC1, GSTM4, CBS, PCGF2, TPMT, JUN, GMPPB
Column: 1471-2164-12-225-S1.XLS-Gene_lists-Unnamed_8

Genes (352): VAMP3, TUBB3, TUBA1C, CERS2, MOV10, UBR7, DSN1, CFL1, LYN, TMBIM4, ARMCX3, PPWD1, NUFIP1, ATP6V1A, ATOSA, MANF, TXN, ORMDL3, FHL1, CORO1A, ZNF207, PSMA5, ARPC2, C1S, SLC39A9, SLCO4A1, A2M, GSPT1, PSMA1, ATP6V0D1, MAPKAPK2, AKAP8L, ALKBH3, GPAA1, SLC11A2, PLAU, CRLF3, TGIF1, CDC16, TCN1, FNBP1L, RGMB, TPRG1L, CHKB, CD99L2, CCL2, PHF23, MVK, CEP41, COG6, MT3, CREBL2, PLCL2, CD44, ICAM1, BRD7, VCP, NOD2, CCL25, HNRNPR, TMBIM6, UBE2B, MPHOSPH10, ACKR1, TLR2, ARL8B, CCL16, ENY2, COX4I1, GNAI2, COX8A, SGK1, COTL1, CD53, AGR2, SDC4, MAFG, GTF2H5, RNFT1, RNF220, SFRP2, TECR, ATP1A1, SERPINH1, ATP6AP2, IGFBP4, CSF2RB, TMED6, EDEM1, ACTG1, MBNL2, COP1, IDH3B, INO80C, MPRIP, MPHOSPH9, NFKBIA, OTUB1, CHUK, RAPGEF3, FTH1, S100A11, LRRC24, IPO5, ISG15, IL10RB, CAMKK2, NME4, CASP4, OLFM4, TUBA8, UBE2N, PLXNB2, CCNL1, RANBP1, BCL2A1, WSB2, CCL18, ILF2, IL6R, SPIRE1, SLC22A5, DHCR24, HECTD2, EEF2K, SLC25A26, EZR, CKAP4, P3H3, CSRP1, RPS6KB1, PLAUR, TCP1, TNRC6C, CYRIB, TKT, TSPO, CYP27A1, MTRF1L, CLIC1, PCBD1, RAB18, VARS1, SQLE, PDCL3, SLC25A34, EPB42, TNIP1, DDX18, WDR1, MSMO1, RHOA, RETN, GPR137B, TSPYL4, MBD4, ENHO, CCT8, ENO3, TNFRSF1B, IVD, SAMD1, MT-ND2, FAM20A, TMEM181, LECT2, OAZ1, ERO1A, PSMD14, HAUS1, LAMP3, RPL29, IRF2BP1, SKIL, MRPL18, NMRAL1, CAPZA1, SREBF1, HEXB, CXCL14, FAT1, TRIB1, CUL7, WTAP, DNAJC16, LLPH, ASPHD1, VSNL1, UPP1, GAS6, ABLIM2, BTBD3, RAP1GAP, UGDH, CLASP2, THRB, PDIA3, TNFAIP6, DPP9, S100A9, FCER1G, CDC123, UQCRH, C5AR2, SLC39A10, NADK, CCT2, H1-10, ECSIT, PTGES3, PCMT1, CNNM3, SH3BGRL2, PTAFR, PEX19, SORBS1, RNF26, RNF6, SELENBP1, RNF181, NXPH1, CD59, SYNE1, S100A8, KDSR, CXCL5, CNTN1, EFHD1, COLEC12, TIMP2, TARS2, ARL1, FBRS, BCKDHA, SULT1B1, ARHGDIA, MRPL42, IER3, IL1RAP, NCDN, RNF121, PLD3, PSMD2, CSF3, WDR44, CLINT1, PFN1, CAV1, DHRS7, CD3E, WDR12, RAB26, ASIC4, CCT6A, SRGN, SIL1, S100A12, GOLGB1, KDM5B, POLR1B, NXN, IL27RA, ATP6V1B2, IDH3G, PSMC5, ALPL, DDX49, FXYD6, CAPZB, ACTR3, DBI, RIF1, DHRS3, G3BP1, CEMIP2, PRKCSH, BNIP3, MPZL1, IDE, TENT5A, PDE2A, UCP2, ADSS1, IFNAR1, DCAF11, GNG5, PARP9, HP, SCD, CFLAR, RCHY1, CD9, PVR, COL1A2, GPC4, HMGCS2, PLA2G15, NDUFV2, TPM3, GAMT, GPD1, PSMD11, FABP3, TAP1, ATP6V1C1, PAG1, LGALS3BP, FAM174B, BHLHE40, TUBA1B, POLR3A, CHD4, SMAP2, PDIA4, WDR48, NUDT18, GSN, MTUS1, ABCA3, RETREG1, OAT, GNA12, BRWD3, COL14A1, ZC3H18, PFKFB3, DUSP16, TIMP3, PFKL, SEC14L1, FOS, IL1RN, MAN2A2, TMEM158, RPL27A, SPTBN2, TGFBRAP1, UBA1, SOCS3, AMOTL1, ADGRE1, SPCS3, GPX1, SLC6A8, H3-3A, PGK1, AMPD2, IL13RA1, RASGEF1B, BIRC3, DPH1, ITGB6
Column: 1471-2164-12-225-S1.XLS-Gene_lists-Unnamed_10

Paper: PMC3118214
